Paper: PMC4264866
Gene lists read by software from the paper's tables and supplementary files (Rummagene). Names were converted to human gene symbols, whatever the organism studied; row order is not kept.

Column: pone.0115176.s001.doc-0-Gene_Symbol
Caption: endoplasmic reticulum (ER)−related pathways or cellular stress (i.e. CALR, DDIT3, ERO1LB, etc.) [20], [21] (**S1 Table**)  List of genes included in the study. Probe gene sets with corresponding NM_number and probe ID (QIAGEN Ltd). FC, fold change (+, upregulated S vs A; -, downregulated S vs A).(DOC)  Click here for additional data file
Genes (59): TXNDC12, ERP27, IL18, ERO1B, PRKN, ITPR1, HMGB1, CALR, DNAJC1, RAB24, IL23A, IL12A, THBS1, IL17A, TNF, PDIA4, EVA1A, HSP90B1, VCAM1, LMAN1, DNAJB11, MANF, DNAJB9, SEC63, HSPA5, FBXO4, ANKRD55, CD163, IL10, ELN, IL6, IL12B, HMOX1, HSPA13, TGFB1, IL1A, COL3A1, FKBP10, HERPUD1, RAF1, SERP1, HYOU1, ERP29, SIL1, DDIT3, DNAJC14, HSP90AA1, PDIA6, MMP9, EDN1, SERPINH1, MAP1LC3B, DNAJC10, ELANE, ERP44, PDIA3, MAPK1, TIMP1, HSPA1A
